Paper: PMC10654249
Source: Rummagene, which extracts columns of genes from supplementary tables. Genes are given as human symbols even where the study used another organism, and not in the table's order.

Column: main.nxml--Subtype
Caption: can preadipocytes initiate differentiation. The roles of histone deacetylases in adipogenesis are listed in **Table 2**  The role of histone deacetylases in adipogenesisHDAC1/2HDAC3HDAC4/5HDAC9SIRT1SIRT2SIRT3SIRT4SIRT5SIRT6SIRT7HDAC11
Genes (10): HDAC11, SIRT3, SIRT1, SIRT4, SIRT7, SIRT6, SIRT2, HDAC9, HDAC3, SIRT5
